Paper: PMC5520360
Source: Rummagene, which extracts columns of genes from supplementary tables. Genes are given as human symbols even where the study used another organism, and not in the table's order.

Column: 12861_2017_153_MOESM10_ESM.xls-20top_miRNA2Target-Unnamed_5
Caption: of 1253 genes were detected and then subjected for KEGG Orthology analysis (Additional file **10**)  Primer information for miRNA RT-qPCR. (XLS 286 kb)
Genes (691): ADGRB3, INPP5A, ASPN, SOX30, ACAP3, HIVEP1, DOCK7, MIGA2, PITPNM3, RERE, SLC22A15, ASB14, RHBDD1, CEP55, ESYT3, GPSM1, PLEKHD1, BACH2, XRN1, DIP2C, LIN7A, TMEM267, EIF4ENIF1, TMEM67, CHST11, MYT1L, MFAP3L, DGKQ, GEN1, SLF2, MAS1, GPAM, BNIP1, TM9SF3, ZHX1, SLCO5A1, TPP2, KCTD16, TBC1D5, KATNAL1, GPD1L, VPS26A, IL17RA, CHN2, STAM, ATXN1L, GUCD1, OSBPL10, ARHGEF4, RFX6, YARS2, PJVK, SLC30A8, ABTB2, ZRANB1, RELCH, TLK1, ARHGEF26, MFSD6, ARFGEF2, RSPH14, TSTD2, SLC9A7, MDGA2, PTPN9, NUP133, LATS2, LMF1, SLC41A1, KCNJ8, KCNK5, APAF1, SCN3B, FBXO43, CRKL, SOS2, FIBCD1, OBI1, NRSN1, STAG1, LARP4B, TSC1, ANKRD49, SLC35F2, KYAT1, MTCL1, ZFYVE9, ERRFI1, MED1, STEAP2, TAB3, MLLT6, CHST1, LRRC32, PROSER2, WDR31, PPID, SORCS3, ADAP1, RAD23B, SACM1L, CLCC1, UBASH3B, MED13L, DAGLA, EMILIN3, GDA, ZFHX4, FAM184A, TADA2B, CA7, RAB11FIP2, KCNV2, NBR1, ERCC4, SF3B6, GRM8, TMEM213, ASPA, UBALD1, NPEPL1, COL24A1, FGD6, RSPO2, SLC6A20, CMTM6, IQCJ-SCHIP1, MTMR6, SLC25A42, BICD2, ST6GALNAC3, MAD2L1BP, EPC2, CERT1, ZNF804B, SENP5, SELE, ELMOD1, CEP76, PIK3IP1, INPP5F, ZMYND8, STRADB, MMS22L, CDKL5, RC3H2, GNA13, VWA2, CPNE7, CNTN3, DLGAP5, SPACA1, SLC35A5, RD3, ARID1A, NEURL1B, NT5DC3, MIB1, MAP3K1, STXBP5, PAPPA, MAN1B1, PRKCZ, RNF169, ALKAL2, MYO1E, SLC24A3, ANKRD13A, DDHD2, MARVELD2, SCML4, GNL3, NWD2, WDR37, LANCL3, UNC13C, KBTBD2, PPP2R3B, L2HGDH, RAPH1, SVOPL, TPPP, DGKD, FBN3, MSI2, KIAA0040, ANAPC7, SLCO3A1, RALA, LSM10, ST14, KCTD10, TRIL, KLF15, PSAT1, PGPEP1, CREB5, HYCC2, TTF1, MLXIP, GPR156, C17orf58, FAM20C, ARRDC4, PPP2R5E, MAP3K13, SUZ12, C19orf44, BIRC6, PCSK2, MUL1, MDN1, EZH2, DTX3L, GABRR2, PWWP2A, PDZD8, CMTR1, CASK, IPO8, SLC35E2B, MEGF10, CRBN, DHX35, MAST4, CEP128, ARHGAP12, PIK3R1, PTBP3, ARHGAP18, ABL2, GRK7, ABCA5, GOLGA4, ADAMTS9, LIPA, TRIM23, TTYH3, PLCG2, ASB2, CYTH3, ABCG1, TRPV2, NEDD4L, CXXC5, VPS13D, JCAD, ITGA4, GRIN2A, MFSD2A, SLITRK1, CNOT6, GPATCH8, FRK, PPM1L, NALCN, SERPINB5, NIPAL3, FAM168B, CZIB, SOAT1, LYST, SFPQ, PTPN14, MTMR12, NUP153, ARK2C, RASSF8, OGFRL1, CTTNBP2NL, HELZ2, BTAF1, TMEM170B, ATF1, ZEB2, PHC3, EFHD2, PAK2, MIPOL1, SLC35E1, NXPE3, CDON, WASF1, PPIP5K2, SLC25A29, AGPAT5, FBXL17, BROX, SCN8A, JPH3, GFRA3, CYP26B1, USP13, ZWILCH, ERMP1, FAM117B, PFKFB2, EPC1, PPARGC1B, TMEM9, NLK, CILK1, PPTC7, PANK1, PDAP1, ESM1, PLXNA2, EYA4, PLXDC2, ANKRD34C, TUBE1, MIDEAS, RYBP, ARHGAP32, TRIP13, TANC1, RGS8, SLC60A1, SESTD1, ALDH8A1, ZNF488, APH1A, DUSP5, ETNK1, PDE7A, RHOV, TEDC1, ZUP1, GRK6, PCNX1, CLEC16A, KDM7A, EPHB3, PFKFB3, ALX1, GDPD1, SUSD5, SUCO, PDZK1, VPS54, CDCA7, ARHGAP42, PPP1R9A, PDE8A, MAN1A1, RCC2, TXNDC16, PCDH9, PLXND1, MBIP, ERCC6, GREM2, PDZD2, AADAT, TEX2, SORD, AGPAT4, SARM1, KLHL42, NUS1, LRRC8D, ZNF462, STRN, MASP1, TTC39B, SLC33A1, ZNF592, C11orf87, LZTFL1, MNT, ZHX3, IKBIP, NAALADL2, MAP2K4, AIF1L, MAPK8IP3, HLF, ARHGAP5, TRHDE, HECA, SHC1, ZBTB18, KLHL3, CNN3, OPRL1, CELSR1, JADE2, VPS37B, RABGAP1, CCDC125, PRRC2B, SLC7A10, DOCK9, UNC5D, LRP6, PXDN, SYNE1, MCOLN2, DENND1B, IDO2, PCDH10, NEUROD6, FRMD4B, SECISBP2L, ATPAF1, CD109, PDC, SNTG1, NME6, PNLDC1, AVL9, TMEM47, RTF1, KMT5A, SSH2, GPR180, KCNJ6, SLC35D1, PAXIP1, SLC22A23, CTHRC1, IL4R, MEGF11, FBXL2, UBE2Z, TSHZ3, AURKA, PDXDC1, BCL9, GAB3, PHYKPL, SLC26A4, HS3ST2, SPSB4, GALNT2, CASZ1, GGH, SCUBE1, LRIG1, HSD3B7, SLC32A1, SLC16A6, DIPK2A, BCAS3, PRKX, LRRC2, THSD7A, VPS26B, FOXK1, RECK, ZNF106, USP15, TP53BP2, PXDC1, NHS, ZBTB11, RNF144A, SLC26A2, RSPO3, C2CD2, WDTC1, PTEN, ADAMTS17, PGM3, FBN1, TRABD2B, RESF1, HMGXB4, ATP10A, NT5DC1, TMF1, KCNJ15, SLC35D3, HPS4, KLHL5, GPSM2, ZBTB47, TIAM1, B3GLCT, LNPK, ATXN7L1, JOSD1, UBR1, PIGT, USP3, DHX29, SAV1, CHSY1, LNX2, USP54, MCM4, PTCHD1, SNAI2, MED14, ANKIB1, RLF, CPOX, IPPK, GINS2, INO80D, TRPA1, GALNT10, PLCL2, MTOR, AKAP1, SHF, CCDC28A, DLL4, CEP57, TRAK2, FOXI1, DPY19L4, ZDHHC6, HKDC1, TAOK1, SPTSSB, WDR47, CDK19, GYG2, DDX11, GRHL3, HEATR5B, UHMK1, PDSS1, SHPRH, MAP2, CRAT, DMRT3, DENND4A, SLC7A11, CLVS2, PDE7B, RNF2, TULP4, UGCG, FILIP1, NUP43, MAN1C1, PDZRN3, SPOPL, MLLT3, F2R, GALNT15, ABHD2, CDC42EP3, LUC7L, BCR, KIF5B, INPP5E, DPYD, SLC38A6, THAP12, CPTP, CFAP61, SUSD2, UNC119B, MCC, ARHGAP31, PRMT8, PTPRN2, SNW1, DNAJC13, SLC35B3, FBXO11, AMMECR1L, ARMH4, BTBD3, GPR137C, EPHA10, MAT2B, PCTP, ST18, RASL12, ARNT2, KNTC1, ARHGEF28, UBXN7, RAP1A, VPS13B, ZNF536, RAB29, FBXO21, ACSL3, SIPA1L2, BTRC, ADAMTS6, IDE, TLNRD1, PRKAR1B, CAPRIN2, NR2C2, LMLN, MYOZ3, FBXO33, TGFBRAP1, C15orf40, GOLPH3, AOAH, HECTD4, SFXN2, RAB11FIP4, PISD, CHST9, ATP11A, PEX11A, USP12, B4GALT5, FOXI3, GPR141, SREK1IP1, PTAR1, AQR, SESN3, LAMB3, CDK8, FSD1L, TDRP, M6PR, TMEM38B, GALNT13, PLK2, REV3L, NEDD4, SLC37A1, TMEM248, EMC8, SCAI, TMPRSS2, RHBDL3, SEZ6L, PLEKHM3, ACER3, MSL2, CPD, RRM2B, ELK4, CLIC4, DPP10, ERC1, NF1, DIP2B, VGLL3, GRAMD2B, SYT14, POLR3G, RBM20, NEFL, PRKCE, CBLB, FEM1C, STYK1, OSBPL6, AKT3, C1orf159, ADAMTS19, CYFIP2, PREX2, CUL1, CLTRN, MIOS, KIAA0930, RNF38, AGPAT3, ITSN1, MYPN, NCEH1, KCNK1, TOR1AIP2, XPR1, ARL13B, RNMT, ZNF292, ARFGEF3, SRP54, DECR1, CERS5, CHLSN, OLFML1, SIM2, EYA3, CRIP2, PHF12, KIF21B, KLHL32, MB21D2, ARFGEF1, SPTBN5, RELN, KANK1, IDH1, KLHL28
